Paper: PMC5928167
Gene lists read by software from the paper's tables and supplementary files (Rummagene). Names were converted to human gene symbols, whatever the organism studied; row order is not kept.

Column: 41598_2018_Article_25115.nxml--Accession
Caption: 25 distinctive matrisome proteins vs. just 14 in the myocardium (Fig. 5A and Tables 1–**3**)  Unique proteins detected in the decellularized pericardial scaffoldsA1ATA2MGANT3ANXA1ANXA5ANXA6ASPNBGH3CILP1CO5A3F13AFIBGFILA2HEMOLEG1MGPMIMEPGS1PGS2PRELPPRG4SRPXTENXVTNCVWF
Genes (18): DCN, SERPINA1, SLC25A6, MGP, PGS1, F13A1, ASPN, PRG4, C6orf58, ANXA6, ANXA5, PRELP, VWF, ANXA1, CILP, SRPX, TNXB, ERVMER34-1
